Paper: PMC7578186
Source: Rummagene, which extracts columns of genes from supplementary tables. Genes are given as human symbols even where the study used another organism, and not in the table's order.

Column: main.nxml--Targets_affected_by_both_HCQ_and_AZM
Caption: HCQ and AZM, we found common targets between HCQ, AZM and QT interval prolongation. **Table 1**  QT interval prolongation targets with the chances to get affected by HCQ and/or AZMF10TSHRPIK3CGHSP90B1DPP4LGALS3AKT1ROCK1LGALS4PDE4BNPPADHFRNQO1SLC5A2ITGA4MLNRKDM1ATRAP1HTR4
Genes (41): CHRM3, MC4R, ALB, IGF1R, ADORA1, PRKCA, CYP3A4, CYP2E1, SRC, FYN, PDE5A, ACHE, TACR1, AKT3, AVPR1A, ADRB2, MAPK14, ADRA2C, CYP1A2, SLC6A2, INSR, CCR5, ESR1, SLC6A4, MMP9, CDK4, HTR2A, KCNH2, CYP2C19, ELANE, ABCB1, SYK, PRKDC, ADRB1, DRD2, EGFR, HRH1, CYP2C9, CYP2D6, HMGCR, LMNA

Column: main.nxml--Targets_affected_by_only_HCQ
Genes (13): CCND1, CDK2, NOS2, CACNA2D1, NOS1, CHKA, HTR3A, KIF11, SPHK1, HSP90AA1, ROCK2, CYP2C8, HTR1A

Column: main.nxml--Targets_affected_by_only_AZM
Genes (19): PIK3CG, AKT1, TRAP1, DPP4, HTR4, PDE4B, HSP90B1, TSHR, NQO1, LGALS4, LGALS3, F10, ITGA4, ROCK1, DHFR, SLC5A2, NPPA, KDM1A, MLNR

Column: mmc1.xlsx-Table_S4-Table_S4_Pathological_targets_involved_in_prolongation_of_QT_interval_as_per_DisGeNET_a_and_Genecard_b
Caption: Multimedia component 1
Genes (1022): PHACTR1, ADIPOQ, OFD1, GATA2, SUMF2, CALM2, ATP6V1A, TRIM21, GHRL, C2, YES1, CAMK2G, CLDN8, SLC22A23, NDC80, GPC1, BAG3, MBP, SYP, ANK2, CALM1, ATXN1, GNAI2, AKT3, MRPS6, TOMM22, CTNNB1, RPS24, SOX11, AICDA, MTA1, HADHA, ITGA4, GNB2, CDKN1B, PAGR1, EHD4, SYNE3, AGT, STAT3, KCNJ2, SDHC, TEK, ONECUT2, BMPR1B, CASP3, SIX1, APEX1, XRCC5, SUN1, ATP2B4, TTN, FXYD2, DRD2, VCP, ETFB, NRG1, GRIK2, SH2B1, MTHFR, ACE, ARSA, WDR20, KDM6A, CCND2, SCN2B, CBX5, LRIG1, SCN4A, SLC34A3, SCN1B, GUK1, MAOB, MET, TIMM23B, HSD17B4, NQO1, SYNE2, CDC7, TMEM43, LPIN2, XPA, KAT8, SLC12A1, NCOA2, GMPR, ATP8A1, AOC1, NR0B1, NYAP1, SNURF, CDKN2C, NEXN, KCNJ5, SLC8A1, PLS1, MAPK10, NOS1, NEDD4, CD2AP, HPS5, DLG1, ACVR2B, CTRL, PTK2B, CLCN3, SLC6A2, SLC22A5, HDAC4, CEP55, WNK4, SLC12A3, CYP1A2, SNRPN, MYBPC3, NAT10, CALM3, PIK3CG, CXCL12, FOXO3, FABP4, DCP1A, SIRT1, KCNK17, CSK, ADRA2C, CYP2C9, STK11, KDM1A, RPL22, CYP2B6, CCL16, GHRH, ATP2A2, DPP4, HSPA8, BRS3, LGALS3, MMD, GRIK5, RAB11FIP5, SIN3A, FADS1, SLC2A2, RBX1, CDKN2B, PRKAG2, RBM20, ITSN1, MITF, NLRP5, MRTFB, GPC3, BGLAP, NUDT6, CCNG1, USP21, HTR2A, TGFBR3, AUH, PDE5A, ATP6V0A2, SPTB, MKI67, JPH2, APC, F10, ETS2, RASGRF1, FADS3, ARF6, PLPPR3, SHOX2, AKAP1, LACTB, SP3, PRPS1, EGFR, HIC2, SDHB, PPP2R5A, HKDC1, ATP1A2, EIF4ENIF1, NLGN3, DHH, TG, GNA15, CYP2C19, DGKB, BPTF, CACNA1G, ADCY8, NR1H2, KCNMA1, ROCK1, CALCA, PLCB4, UCP2, CHKB, ATP2A3, RBBP4, TRA, FGF12, TIAM1, SPTAN1, ZFP57, STK24, BUB1B, CHST3, FHL2, MAFB, ROCK2, SNTA1, MB, ZMPSTE24, SCAI, CCDC141, SHBG, GHRHR, ROBO2, SRRT, HELLS, UGT1A1, SP1, CAVIN4, AIP, RET, GRIA1, MCF2, BMP15, NAV1, DPT, IFT172, TLR3, KMT2D, TOP2A, REM1, STK39, CAVIN1, TIMP2, TIMM23, GABRA3, TMC1, GNAL, KCNA5, SUN2, GSTM1, OXSR1, TSPY1, FMR1, AGL, IL17A, WRN, NRIP1, KCNA4, ERAP1, USP9X, TIMM50, KDR, BAG1, XIRP2, PRUNE2, SC5D, CASQ2, SCT, ACADS, ADCY9, CAMTA1, GJD3, WNK1, PRODH, OSBPL6, NEDD4L, HFE, PHOX2B, PAM16, CYP3A4, H2AX, CYP2C8, IRX4, HAO1, TP53, ATP1A3, EMD, GYG2, ADCYAP1R1, FYN, ANK3, TBX20, SUCLA2, UPF1, NPPA, BSCL2, PDE4D, PPBP, AHR, FADS2, IGF2, POPDC1, CIMAP2, MCCC1, RPS5, TP53BP1, GC, TRIM5, KLF12, CACNA1F, SPINK5, GALNT1, UBA7, RAN, G6PD, IL5RA, ENPP1, RUNX3, SVIP, PDGFRL, PTPN6, POLRMT, EWSR1, CLCNKA, NR5A2, GPD1L, ADCY1, ALDH1L1, CPT2, MEOX1, THBD, CYP2D6, ALB, G6PC1, KCNE5, KMT2B, SYNE4, SSUH2, SDC1, AKAP13, SOS1, PPOX, CAMK1D, RB1, HSPA1A, CCL3, GGT1, PPY, TAC1, ATOH1, ABCB1, DOCK5, CLDN16, DUSP12, PDZRN3, COL1A2, AOX1, TMEFF2, SV2A, SYNE1, POU5F1, MYLK2, ETFDH, S1PR1, CAT, AKAP9, AP1G2, CTH, HTR3A, TIMM8A, ABCC9, TCAP, DHFR, KCNJ12, SERPINB5, NFATC2, TPO, VIP, ACTC1, RAB4A, NPPB, SLC6A4, NUP153, MECP2, LITAF, CTNNA3, YWHAE, CIITA, ERCC6, LOXL2, TCEA3, SCN4B, CD276, MYH6, INS, CAV1, MYH7, ADAMTSL1, RGS2, FLNC, TNNI3K, ZACN, C18orf21, MEN1, GPS1, GCG, SYK, GPA33, COL2A1, DNAJC19, ATP1B2, CDK2, TRPM6, CNTNAP2, KCNQ4, ABCB5, NOS2, PDE3B, GOT2, KCNJ8, XIRP1, DPF2, KLHL38, AP4M1, NAV3, AKR1A1, RFFL, DES, CCNA2, PF4, ROBO1, GPC4, GH1, PRKRA, HADH, RNF207, BSND, JUN, CALR, CEP85L, IL23R, CNGB1, TMEM132D, ACAD9, ICMT, EDN1, GPT, TPM1, GALR1, COL22A1, GJA1, FOXP1, PSMC4, CNOT1, ACOT7, ALG12, DPP6, MAPT, GFRA3, NFIA, TNNI3, TMPRSS15, SIRT7, TNFRSF17, PAG1, CHKA, HLA-DQA1, KCNJ14, TRDN, SLCO1B1, MAPK11, RPS4X, LEMD3, PAPPA, RCAN1, HSP90AA1, ADRB2, LIG3, LMNA, KCNJ3, NEBL, CERKL, TF, CACNB2, KCNJ18, ANKRD1, POU3F2, BFAR, ANAPC7, CTNND1, WNT4, BTBD10, CACNA1H, KCNH7, CRP, STIM1, NBEAL2, UBE3A, AGPAT2, C8orf44-SGK3, CDKN3, CAV2, CACNA2D4, LEMD2, PLEKHG5, PLCE1, ELP6, FKBP1B, ATF1, HAND2, CHGA, MVP, DKK1, SCAP, KCNE4, ST3GAL1, DUSP19, DECR1, ELN, PDE3A, CHD5, DIO2, RCE1, MED12, HSPA1B, POLR2L, MEF2C, SLC4A4, IGF1R, AKAP7, PSIP1, SLN, AMY1C, ILK, SLCO3A1, CAMK2D, FASTKD2, SIRT4, AURKB, PLN, SERAC1, TNFRSF6B, MCM9, FGF14, ISL1, KCND2, NFKBIA, ADARB2, KCNAB2, ADAMTS6, PIK3R1, ESR1, LMNB2, SPHK1, WNK3, SLC25A20, CHRNB4, CACNA1S, ELANE, ADCY10, TBX5, CDK5R2, CYP2E1, EYA1, ABCC8, CLEC16A, STK31, CLDN15, LTBP4, LRP12, DLG3, PLBD1, DAB1, MMP9, CANX, PALLD, HADHB, ALPK3, CSRP3, ADRB1, SMARCAD1, GSTT1, SHOX, PPARG, SF1, PHB2, CCN2, ATF6, AR, PIGA, KHDC3L, TACR1, KCNB1, NME7, ORC4, VCL, SLC19A2, CDK4, SPATS2L, KCNQ1, SCN1A, ATP1A1, MGST1, ETFA, AKT1, ALG10B, SERPINA7, HCN4, SCN10A, MAN1A2, KCNJ4, CACNA1C, MELK, ROS1, CAV3, ATM, SCN3B, CGA, GAA, MC4R, SIRT6, NR3C2, BAZ2B, EBF1, FGF2, TSHR, SDHD, DNAJC4, NRG3, SLC5A2, GSTP1, IL6, RPS4Y1, MPO, RIN2, PPIG, CLCA2, GORASP1, SLC4A2, ACADVL, CTNND2, GYG1, KCNQ3, GRIA4, DCN, MUSK, NCAM1, KCNH2, CCND1, GOLGA2, TNNT2, EGF, H2AC18, SOCS1, KLHL3, GBF1, NELL1, PDP1, COMP, AOAH, ATP12A, ACTN2, NUCKS1, FLI1, SRSF10, PSMD12, RFLNB, LAMA1, MYC, TPTE, GNA11, SLC2A1, KCNH1, RSPH6A, NLRP7, TET2, KCNE1, TRB, TECRL, PDS5B, MAN2A1, HLA-DPB1, AVPR1A, ERCC4, MAPK8, NCF1, KLF4, TNFRSF11B, GPD2, SOD2, CDKN1C, KCNIP2, PRKCA, YWHAQ, SUV39H1, OPA3, DMD, ANXA6, USP50, KCNA2, MLNR, FAR2, FBLN1, SGK3, FOS, SCN7A, KCNE3, CDH13, CLCNKB, PARN, SRY, PRKACA, GABRB2, HSF1, AKAP8, HSPB8, MCM8, PYGM, SLC12A2, IGFBP3, CAMK2N1, PRKAR1A, DNAJA1, IL32, ACADL, TRPM4, KCNE2, DAB2IP, MST1R, ACAN, EFHC2, SRC, DYSF, GCDH, KCNQ2, KIF13B, ADAMTS20, VSX1, DPH5, RBM24, ATP6V1E1, INSR, MEF2A, PTHLH, RYR1, UCHL1, PKP2, MECOM, KCNQ5, GYS1, POLR2G, RPRD1A, TIMM17A, ACADM, PRIMA1, IL1B, MDH2, TNF, KCNJ13, TTC19, DSC2, IGFBP1, UBR5, ELP1, ATP4A, ANKRD9, SRSF3, LGALS4, MAPK14, IGF1, PDE4B, MLXIPL, LRFN5, LRP2, SLC35F1, CPA6, PTOV1, YPEL2, CYP4F2, EN2, DAXX, GABRG3, NCOR1, CD5L, CYP21A2, CXCL9, AGTR1, F13A1, KCNJ11, ERCC8, STX16, TSPYL5, SMAD3, FDFT1, GATA1, NOS1AP, AKAP6, ARMC5, SGK1, SLC22A4, SLC4A3, NF1, CDK6, MYOZ2, PRL, BANF1, DSP, PCCA, TAMM41, HSP90B1, SMURF2, CCR5, HMOX1, NLRP2, RGS6, DST, CDH2, SH3GL2, PDLIM5, MRAS, CREBBP, ENPEP, BPI, BLZF1, GASK1A, CLDN14, TLE4, CHRM3, UGT1A9, ACHE, NFASC, CEBPA, NF2, SST, CDKN1A, CDKN2A, KCNJ1, RIMS1, SHROOM4, GABRA1, EPB41L1, NKD2, RAC1, TIMM17B, NAT9, ATP1B1, FIS1, PVALB, KCNH6, CACNA2D1, HDAC9, CHML, SKP2, OLFML2B, PTPRB, RASGRF2, TANGO2, HTR4, GYS2, RBP1, KCND3, KCNJ16, BMP1, CACNA2D2, TERT, CXCL8, HMGCR, SIRT3, PHB1, TEKT3, PDX1, LDB3, DHX30, GBE1, AMH, SCN8A, SEC23IP, DNM3, SLC6A17, ERBB4, ASIC2, HDAC6, REN, PTH, SOD1, H3-7, ADORA1, GNAS, WHRN, ATP1B4, TRPM7, MBD5, EDEM1, ALDH7A1, PRKDC, KCNMB1, HSPA4, PGGT1B, SIRT5, CDCA4, MEST, AP1S1, PCCB, GAST, BCL6, PICALM, ALG10, KCNJ6, HNF4A, NDRG4, POMC, ALDH2, FBXW7, KIF11, FGF9, DMPK, AZIN1, RSL1D1, PMP22, TRAF1, CXCR4, DSG2, CPT1B, DMRT1, SRL, MAD2L1, ERG, PROC, TRPM5, PPP2R5E, LEP, MINK1, DMGDH, SLC35D1, KCNJ10, HBG2, PRKCE, PON1, DHPS, HRH1, GPR101, MT-ND1, PDE4A, PIK3C2A, F2RL1, PEX2, TWIST2, PPP5C, TMEM97, LBR, PRDM2, NAMPT, FZD4, ATRX, HRC, OTUD7A, MYPN, SPG7, GABRB1, VHL, RFC1, JUND, LMNB1, C4A, RANGRF, TRAP1, AKAP10, TMEM70, CHL1, LAPTM4B, CASR, TOX, PROM1, GHR, NKX2-5, CDC73, ADH6, CDH4, CYCS, RYR2, SERPINA1, PTBP2, OGDH, CELF4, BCHE, PTH1R, SCN9A, TRH, TRIM74, ANKRD31, SLC17A5, GAL, RTP2, TGFBR2, SLC9A1, FGR, CYP19A1, HOXA7, HTR1A, ARVCF, STAT1, CGB3, PPP2R2B, GPR158, CACNA1D, SLC24A3, SH2D1B, PDGFB, ERCC1, SCN5A, REM2, CDC23, SIRT2, ECEL1, GNB5, AGK, SMARCA2, GMPPB, PLCB3, PRKAR2B, TSPO, NUBPL, GABRG2, BLVRA

Column: mmc1.xlsx-Table_S4-Unnamed_2
Caption: Multimedia component 1
Genes (38): HADH, BPTF, KCNQ1, STX16, AKAP9, DNAJC19, LMNA, KCNE2, TECRL, TRPM4, GPC4, ZMPSTE24, KCNJ18, KCNH2, KCNJ2, SLC12A3, PHOX2B, CACNA1C, ASXL2, CLCNKB, PSMD12, GPC3, ANK2, SRY, CAVIN1, KCNE1, SCN5A, CACNA1S, ACADL, ALG10B, TRIM8, GABRA3, SCN4B, ACADVL, KCNJ5, GNAS, ALPK3, CAV3

Column: mmc1.xlsx-Table_S5-Table_S5_Protein-protein_interactions_between_73_HCQ_and_AZM_QT_interval_targets_screened_through_STRING_with_the_score_for_each_interaction
Caption: Multimedia component 1
Genes (63): TSHR, ELANE, CYP2C19, NPPA, SRC, SPHK1, NQO1, ADRB1, CYP2D6, LGALS4, CYP1A2, CACNA2D1, CYP2C8, CDK2, HRH1, CYP2E1, PRKCA, AKT1, NOS1, DPP4, HSP90AA1, TACR1, HTR3A, CYP3A4, HSP90B1, EGFR, HTR2A, ROCK1, PRKDC, HTR4, CHKA, PIK3CG, ADRA2C, ADRB2, ACHE, MAPK14, AKT3, MMP9, ALB, ADORA1, LGALS3, SYK, HMGCR, IGF1R, ESR1, DHFR, KIF11, FYN, NOS2, INSR, AVPR1A, DRD2, F10, SLC5A2, LMNA, HTR1A, PDE5A, CHRM3, KDM1A, KCNH2, CDK4, ITGA4, ABCB1

Column: mmc1.xlsx-Table_S5-Unnamed_1
Caption: Multimedia component 1
Genes (65): LGALS3, KIF11, SYK, HSP90B1, NOS2, PDE5A, INSR, TACR1, ESR1, HTR2A, ALB, IGF1R, PDE4B, ADORA1, NPPA, KDM1A, SPHK1, CHKA, CHRM3, CDK4, MMP9, HTR3A, MC4R, LMNA, MAPK14, CCR5, LGALS4, DPP4, DHFR, CCND1, ADRB1, ADRA2C, CYP2C8, FYN, KCNH2, CYP2D6, PIK3CG, AVPR1A, HTR1A, CYP2C9, SLC5A2, SRC, SLC6A4, EGFR, TRAP1, PRKCA, HTR4, CYP1A2, HMGCR, PRKDC, DRD2, AKT1, CDK2, HRH1, HSP90AA1, CYP2E1, ACHE, CYP2C19, MLNR, AKT3, CYP3A4, NQO1, ROCK2, ADRB2, SLC6A2
